Source: Rummagene, which extracts columns of genes from supplementary tables. Genes are given as human symbols even where the study used another organism, and not in the table's order.

Genes (1696): ARPP21, NFKBIA, SMIM24, TEK, DEPDC1, SERBP1, ATP10A, SLC25A6, KIF2C, ATAD5, TFDP2, HTR1F, HELLS, ANKRD28, RUNX1, CARMIL1, BRAF, MFSD6, RPS12, E2F1, SENP5, H2BC11, NUF2, OR6N1, CAVIN2, LPP, INSIG1, TAFA1, RPS24, ESCO2, UGCG, RBMX, FBN2, MICU2, COG5, AOAH, EEF2, NELL2, SMC2, ORM1, CYCS, RPS6, SLAMF7, CHODL, BUB1B, MT-ND5, DEFA5, SGK1, RPL7A, UVRAG, SAMD3, DCAF10, SRGAP1, PTX3, PRF1, ZRANB3, ZNF184, APOBEC3C, SCMH1, ENO1, CAPS2, ZNF133, ZNF235, AFF2, GEN1, PKIA, RPL18, STXBP4, SPDYA, GOLGA4, CD3G, EIF4G3, ARHGAP24, MT1E, PPM1L, ANXA6, H1-0, XYLT1, PSTPIP2, H2AC6, PDE4B, ANLN, AK9, PRKCQ, NME1, CALU, GINS2, EMB, TMSB4X, WDPCP, NCAPG, LEF1, ALCAM, NCAPG2, ADA2, ARID2, THOC1, MCTP1, SPDL1, MAP3K9, IRF2BP2, HACD3, MPIG6B, GBE1, ATAD2, ATG7, ITGB1, FLT3, NARS2, RPS14, ITK, CRHBP, BTBD9, DOCK9, CALM1, BABAM2, COXFA4, SIRPG, RBL1, TENM1, ELANE, HDC, AGPAT5, ACER3, TASP1, DIAPH3, TPD52, GPHN, RHEX, PKD2, CD226, EIF3A, FNDC3A, CSGALNACT1, CD69, CACNB4, SHPRH, HDGF, CHEK1, RPS18, SLC1A3, ZC3H12C, KIR3DL2, MCM2, RTKN2, CD27, IL1A, PPCDC, BTBD7, NACA, PRDM1, TIMP3, UCP2, ZNF780B, FRY, ZFP36L1, GZMA, TAF3, CAMP, TUBB1, PALS2, HBB, LDAH, EPB41L2, NLRP3, TSHZ2, MITF, ATP1B3, EIF4A3, CDC14B, MAP3K4, SPMIP6, COL19A1, PTPN22, CXCR4, TBC1D5, LRRC63, SHROOM4, LCORL, TRPC1, EBF1, TRIP11, GLO1, CD2, HLA-DPA1, ITSN1, ELMO1, ECI2, NR4A1, DOCK10, ABTB2, ITGB7, RPSA, TMEM117, TNFRSF10D, TEC, SYTL2, PITPNC1, PRPF40B, SPP1, QSER1, C1QB, PARP14, ERG, SAV1, S100Z, HIVEP3, NSD2, PPP2R2B, CLCN5, C1QA, PPBP, LMF1, SPN, NPM1, AK2, MLF1, ATP5MC1, CCDC138, MDFIC, SPRED2, GAN, LDB2, EFL1, TBC1D9, SLC29A1, PLBD1, HES1, FGGY, FCRL2, CCNB1, ZBTB20, PDE3B, F3, RPL38, KLRD1, SMURF1, MT-ATP6, PRIM2, GLCCI1, SUCNR1, RFX3, RHOH, DEPDC1B, ITGB3, ZEB2, FNIP2, CCNE2, BUB1, LAPTM4B, OXCT1, DNAAF9, BRI3BP, AK5, RPS28, CMSS1, ZDHHC14, CASP8AP2, FAAH2, HBA1, USP37, DAPK2, TNIP3, SREBF2, ACOXL, RPS3A, SIGLEC6, BIRC5, EXOC4, PARM1, NSA2, RPS16, SH3RF1, CXXC5, ISG15, SBF2, CRISP3, RPL27A, FLT1, RPL11, IL1R1, DNAJC1, FOXM1, CDC6, EDN1, CORO2A, UTRN, NSMCE2, GOLM2, CKS1B, FEN1, MYB, MME, AMPD3, PACRGL, NRIP3, PI3, RPL3, RPL24, MB21D2, RBM41, RPL13A, BCL11B, VWDE, KLF4, ZNF75D, ASCC3, NFATC2, HS2ST1, RAD51AP1, SIGLEC10, CEP126, PID1, SERPINB2, RPS20, ARHGEF12, H2AZ1, BBX, SDK1, TMEM135, DLGAP5, TCERG1, CDCA8, YBX1, PLEKHA5, MGST1, HMMR, NASP, HERPUD1, GNG11, ZC3H12B, TMEM176B, HLA-DRB1, BCL2, RBBP7, ACSM3, OTOF, FAM241A, PRAM1, KIAA1328, BICD1, RALGAPA1, TCF4, RPS11, PRKACB, IKZF3, SGO2, CPED1, CRISP2, LYPD3, STAP1, C2CD4B, ELL2, CXCL1, MCPH1, PTGS2, STOM, C12orf75, RPL29, CA2, MS4A1, FKBP14, NCAPH, SUSD3, COMMD1, RPS23, PHACTR2, MS4A2, ATP5MC2, EEF1B2, ENOSF1, ANKIB1, DENND2C, PNP, LIMS1, RTTN, IFIT1, ACVR2A, CCL4L2, CFAP70, RPS5, SERPINB10, SIMC1, MAFB, LGMN, CXCL2, FBXO43, PLK1, CDK4, KIF20B, OLA1, PHTF2, CTSH, TIAM1, HLA-DPB1, LAIR1, RPL10A, XAF1, KIF11, MTMR8, HEY1, TEX9, CXCL3, ATF7IP2, PDIA6, ELAPOR2, MAGED1, PLCL1, C1orf21, KLHL5, SLC9A9, FBXO11, CCDC14, PTMA, P2RY1, ADISSP, KIF4A, ACER2, ITGB8, MAML3, MCM4, EVI5, SIL1, SLC24A3, PLXNA2, RRM1, TRIO, SLC28A3, WDR49, CCNA2, H2AZ2, ASPM, GGTA1, CALCRL, RPS6KC1, LMAN1, DTHD1, P4HB, REV3L, BTNL8, ANKRD22, KIAA1958, PPP4R4, TPX2, ST6GALNAC3, FHIP1A, ZNF608, GIMAP7, VEGFA, H1-2, FLVCR2, DDIT4, MEF2C, MBD5, LDHB, CXCL10, PIM2, BDP1, STON2, PHLDA1, SMC4, ME1, PCDH9, FYN, COLQ, PARP1, HLA-DQA1, SLC2A13, NET1, CCDC50, HINT1, SULT1C4, FHIT, S100A10, CST7, RDX, FAM117B, LDHA, JUN, TPRG1, SLC35D1, TBCK, RGCC, KIF14, MCM6, STAT4, CCDC34, BIRC3, MOB3B, BMP2, SKA2, TWSG1, CMYA5, IDH2, RANBP1, HSPA1A, PDIA3, HMOX1, GRAP2, ZDHHC20, MMP19, UST, EEA1, TCN1, VAMP8, IQCB1, TESPA1, GZMK, SLC25A39, SLC27A2, BRIP1, VNN1, IARS1, FAM222B, HMGA1, TRIM58, THUMPD2, ENTPD2, LTF, MPHOSPH9, PIF1, MT-ATP8, CASK, PGLYRP1, SMIM10, PLCXD2, NEB, RSAD2, TRIM44, EGR1, ITM2C, FAM151B, RPL35A, MYOM2, IMMP2L, APOLD1, SAMSN1, IRGM, THOC2, CHI3L1, LY9, IL1R2, ADA, GPRIN3, SUMF1, CAMK1D, PLSCR2, MMRN1, EPRS1, GPR137C, SPRED1, HLA-DMB, HSPA5, H4C3, PPA1, SFXN1, VCAN, PA2G4, CLC, GALNT14, LINGO2, CDKN1A, KPNA2, RNF217, TPSB2, TUBA1B, CYBB, PAG1, SLC39A11, TANGO6, CLTCL1, FBXO9, GDF11, RASGRP1, AHCYL2, KIT, FUT8, TFRC, NUCLEOLIN, IQGAP2, COXFA4L3, PRKAR2B, IMPG2, CDKAL1, PELI1, ITGA9, MMP9, HNRNPA2B1, UBB, CASP5, TTC27, ERC1, FBXL17, FTO, DLG1, CDK6, TOP6BL, DMTN, SLFN12L, BANF1, SLC2A3, COX7A2L, SHCBP1, LINC02798, ANP32B, RPS8, HCST, CD160, CEACAM6, DNAJC9, WWOX, SERPINB9, PCNX4, HMGN2, CBX5, HSP90B1, GBP4, SMC6, ANKRD18A, MLLT3, GZMB, SETBP1, CYSLTR2, IL12RB2, PHLDB2, CAMKMT, PSMB7, ZC3H12A, SLC1A4, CDCA5, KIF20A, MBNL3, AZU1, CLEC2A, DGKG, ADAM28, CXCR3, IL2RB, NDC1, KAT6B, CHD9, DOCK4, RPL7, LTA4H, SLC16A10, CDKN2C, CD247, CBFA2T2, CD3D, RFLNB, NME7, CALR, NCEH1, CENPE, ABCA13, SIK3, WDFY2, CEACAM1, RPL8, RPL9, FCHSD2, GRN, DAAM1, APEX1, DISC1, TRAPPC9, GADD45A, MT-CO1, PHLPP1, RBBP8, MTDH, ITGA4, ALDH2, CNTRL, RPL13, SV2A, CCDC88A, IRAK3, CYYR1, POU2F2, EZH2, RFTN1, MS4A4A, MARCKS, ST3GAL5, LIMK2, ETHE1, GMDS, IL2RA, VPS54, CBLB, SSBP2, DUSP2, CDK14, MGAM2, PEAK1, ZNF367, TGFBR3, SCD, EVA1C, MCM9, RBBP6, LONRF3, FOSB, ZBTB16, FAM107B, G0S2, IL7R, LDLR, MYO1E, EIF3E, HSPB1, STARD13, AHI1, LOC400499, HSPA8, CAB39L, NCOA7, SPARC, HSPD1, UBE2T, BANK1, PALM2AKAP2, RUFY3, CD28, RTN1, DHX57, RPL35, PARPBP, HRK, BMP6, SPRY1, POLE2, DUSP4, MMS22L, CD99, ST6GAL1, CDKN3, SERPINE2, RPS3, S100P, CCDC191, RRM2, HJURP, CACNA1D, RPL15, SGCD, GPI, PKP2, RPL37, ZNF107, AREG, EPB41L3, SUPT3H, C1QC, MGAT5, MIS18BP1, MGLL, PTPN4, WRN, RPH3A, CD96, SMYD3, HBA2, MARCHF1, TMEM87A, CCNH, RIF1, PDSS2, PPP3CC, ACYP2, LY86, DHRS7B, PRAG1, MAP2K5, PAX5, LRRN3, PPDPF, RAB30, CCDC170, CTNNAL1, AKAP12, ACBD6, PRKCH, SELENOP, SEC63, PLA2G4A, UBR1, CAMK4, CCND2, SLC45A3, FCMR, EIF2B3, TRIM9, RNASE1, RPS21, ELOVL7, PRKCA, CDK8, MAPK8, GUCY1A1, RACGAP1, KIF23, CTSW, KIF18A, RPS2, PRDX2, EGR3, MT-CO2, MT-CYB, TNFAIP8, RGS7, RPS25, DNAAF1, RPLP2, NLN, HMGB1, SLAIN1, FGFBP2, MCM7, NIPAL1, CD52, TPST1, BACH2, METTL15, TCF19, TFF3, MSR1, SIK2, TTN, POGLUT3, INSR, KCNQ5, SEL1L3, CD86, BTBD3, PCCA, PLAU, IL15, ARHGAP32, FADS1, TTC39C, RPS27A, FAF1, PLEKHG1, PLK4, CDT1, IRF4, GYS1, BCL11A, TOX, ATRN, GSTP1, PRKX, RPL10, MS4A7, RPL31, PRR11, H2BC15, SEPTIN6, SMC5, ZC3HAV1, H2BC5, SEMA6A, CLSPN, HOXA5, CCL4, SFRP1, TNF, PPP1R9A, CDR2, UACA, RPS15A, SAMD4A, CCR2, OSBPL3, PDCD1LG2, VSTM1, PIP5K1B, EIF5B, MAML2, RPL30, ARHGAP11A, ZC2HC1A, ANXA1, CLOCK, HLA-DQB1, IFT56, SLC39A8, PLD1, ORC6, MYO1D, YBX3, CTH, LGALS1, RPS19, PEX13, CLEC16A, KIF3A, FLACC1, RUSC2, ENDOD1, ABCE1, SIPA1L3, DENND4A, SLAMF6, H2BC8, COL17A1, KIF15, AFG2A, SIGLEC8, ANXA3, PPP1R12B, ATR, ZNF331, THEMIS, CENPF, PAICS, VTI1A, FTCDNL1, SYCP2, NRXN1, RIPK2, CPNE8, UBE2C, GBP5, PABPC1, TAF4B, POLR1F, SAMD9L, COMMD10, ANP32E, NUCKS1, UBE3D, RPL12, KYNU, FCER1A, MAP9, IFI44, TIMP1, TUBB6, WARS2, HSPA1B, ICOS, IFI44L, CKAP4, MT-ND4, NDUFB2, QTMAN, FER, RNLS, C21orf58, DPH6, MX1, SYAP1, RNASE2, CPNE3, RPS7, LRMDA, FAM168A, NAV3, TMEM106C, CIP2A, RPS27, CLDN12, NCOR2, FOS, IFIT2, LBH, CD200R1, MCM10, COPG2, CWC27, FIGN, CD2AP, KANK1, NRP1, ZFAND3, KIFC1, CCL5, C11orf96, RPL14, H3C12, GPR84, PHF14, RPN2, PLIN2, PCNA, IRS2, FOXQ1, FAM228B, SFMBT2, CORIN, CARD11, DGKH, RPL19, OLFM4, PRRT4, RASGEF1B, EXOC6B, NR6A1, DUSP5, PLXDC2, LRRC69, NOP58, BTG2, RBKS, TACSTD2, PAXBP1, BLNK, MAF, ALG14, IGFBP7, RGS16, GRK3, SEPTIN11, NUCB2, MBNL2, PADI4, MARCHF3, SGO1, TC2N, RPL32, HLA-DRA, ZNF16, TROAP, PKMYT1, TCF7, HDAC9, STK3, FGD4, IBTK, FBXO22, IDO1, NUBPL, ITGA6, MED27, PHACTR1, CAMK2D, SSRP1, SLC10A7, ADGRE2, PAM, SEMA3C, NFKB1, PIBF1, IL32, BEX3, S100A9, CLEC2D, PCOLCE2, PCED1B, MALT1, ZNF277, MT-CO3, IL1RAP, C2orf92, TK1, CPM, CENPU, SAMD12, ITFG1, SLFN5, SYNE1, RHOB, CTSG, ST8SIA6, ADK, PLAC8, S100A4, CPLANE1, MTSS1, CKAP2, SNCA, COX6C, ABTB3, SEC22A, PTBP2, KLHDC10, APPL1, GPR174, AFF3, STX8, WEE1, RSPH3, MTBP, RPL28, CD83, NMNAT3, TCF12, YWHAH, BRCA2, GAS2L3, LRBA, CDCA7, RHBDD1, ATP2B1, KLF12, DPP4, P2RY10, HP, CHIT1, MAP3K21, SSB, PBRM1, PRKCE, LIF, RPL37A, RPL21, LIN7A, MIS18A, ANXA2, CCDC30, NCALD, IFIT3, ATP8A1, CEP290, STK39, TSPAN5, ID2, CCDC125, DNAJB1, NKAIN2, FMNL2, EEF1A1, TXNIP, WDR7, IQGAP3, RIN2, TAFA2, MAN1A1, ZNF569, PLEK, TMEM156, GAB2, SPAG5, TNFAIP3, GFI1, RASGRF2, KLF5, MIPEP, JAKMIP2, MAP4K3, TPT1, RPL18A, RPLP0, SIDT1, UGP2, TPI1, CPVL, TAL1, RPAP2, PPP1R16B, PTTG1, CDCA3, GSTO2, MAST4, SET, MRC1, NREP, RPS26, GCH1, VIM, IGF2BP2, SOX4, CCNF, TYMS, FRMD3, CCL20, CRTAM, RPL23A, MRTFB, RAP1GDS1, CERS6, ARG1, ENPP3, RAD51B, ANK3, MACC1, IL7, EHBP1, OAS3, TASOR2, CCSER1, CKAP2L, DTNB, TAGAP, RNASEH2B, TANC2, HSP90AB1, OLR1, SCN9A, CCR1, EZR, DNM1L, CD84, THBS1, ARL4C, ELOVL6, CLU, RPS4X, POU2F1, HNMT, ANKAR, MSI2, CA1, CD24, BLK, TM7SF3, MCU, NETO2, MAGI3, EREG, CCNB2, SPC24, MKI67, TMTC2, KATNBL1, PDK4, BBS9, TCF7L2, PLAGL1, BCKDHB, KLRB1, CCDC91, TBC1D32, TEX14, KIAA0825, HDX, RACK1, HMGN1, SNTB1, KCNA3, ATG10, ZNF827, ARHGAP31, ZWINT, HNRNPAB, IER3, SMPD3, CRPPA, MYDGF, TMTC1, METAP2, TRAT1, CENPA, PRRG4, RSL1D1, PHACTR4, HMGN5, RUNX3, OAS2, MCM3, KLHL20, VPS50, CENPP, L3MBTL4, IL1RN, SH2D1B, DEFA3, CD38, SYNE2, PRKG2, PIWIL4, MT-ND3, HP1BP3, ARHGEF3, APBA2, CFL1, UBE2E2, PRTN3, R3HDM1, PKP4, SLC38A9, SLC8A1, CFAP298-TCP10L, ALOX15, CD177, CEACAM8, TSC22D1, DIAPH2, NIPAL2, APP, RNASE3, KMO, MT-ND1, ENOX2, USP36, MAD2L1, ANO10, COBLL1, CITED2, CA12, WNT2B, IRF1, F13A1, SLC14A1, GATA3, CLASP2, ZNF69, MMP8, FZD3, FGF13, CCRL2, FCN1, ABHD3, SLFN13, TOMM7, ADSS2, BCAS2, GLDN, ADAM23, SERINC5, RPL39, GANC, AURKA, DYNLT5, PPARG, CKAP5, TMEM158, DSP, HS3ST5, CLEC5A, CEP128, LGALS3, XKR6, PKM, ANKRD13C, EDA, RPL4, ABCC3, CDC20, RAN, RPL23, LDLRAD4, TSPAN13, ZNF654, CLINT1, SCLT1, AHNAK, RGS2, PATJ, MAP1A, SSPN, HMGB2, SCP2, ACTG1, PDE4D, MGP, DDHD1, SAMD1, BNC2, ZC4H2, NLK, CCR7, LRTM3, GNLY, PATL2, SRSF7, CCL2, RRAS2, CD36, TCEAL3, TTK, RAB39A, SPTA1, SLX4IP, PYHIN1, KANTR, SPC25, SLC16A7, NEK2, KCNJ15, RABGAP1L, PLK2, FAM111B, AKT3, SLC41A2, ANGPT1, ATP8B4, S100A12, FAM161A, TLCD4, PPIA, CEP55, ANKS1A, ESF1, TTC17, SLC38A1, IKZF2, NR3C2, PPIF, FRMD4B, CKS2, DTL, NRIP1, PLCB1, NAP1L1, RPL36, EEF1AKMT1, CFAP97, DENND1A, FBXO39, TSEN2, FSTL4, CENPK, CLIC4, ALOX5AP, INPP4B, ARL15, TPGS2, MSRB3, TNIK, CITED4, STRBP, H4C8, DACH1, CCL3L3, DNAJA4, GPR171, SOD1, GTSE1, CEP78, TXK, AUTS2, ITM2A, TRPS1, UBE2S, CD3E, GAPDH, PSMA1, PLAUR, MT-ND2, RPL27, FKTN, HAS1, EEIG2, SNED1, PFN1, RPS29, RPL41, AQP3, BTF3, IL1B, CDC25B, CDCA7L, CRADD, PRICKLE1, S100A8, ELP4, MS4A3, GPR183, DISP1, CD79A, HERC5, SVIP, SPIDR, DUT, DEFA4, CCT2, MAP3K20, EXT1, SLPI, SERPINI2, MLEC, CNTNAP3, RASSF6, HEG1, KCNK13, ETS1, BAZ1B, SNRPD2, ABLIM1, VPS45, HPGD, LCLAT1, NRGN, ATIC, THBD, OSM, TMEM182, CANX, SLC7A11, ARSB, EIF4B, MT-ND4L, SLC22A15, MID1IP1, FANCI, PLPP1, CCL18, CEBPE, CASD1, MYCT1, HMGB3, WDR43, HOOK1, FAR2, INVS, HBEGF, H2AX, MPO, CPA3, MCUB, TTC3, AURKB, KHDRBS2, COX7C, FMN1, GLMN, SOCS3, HNRNPR, CCL3, GBP1, MYBL2, LCN2, HILPDA, DENND5B, METTL25, TCTN3, PCBP3, ZSWIM6, SLC44A1, NR4A3, PCLAF, RPL22, CXCL9, TPK1, CD74, BMX, MCM5, SLC7A1, DNMT1, ANKRD36C, NDC80, IL17C, MCF2, RFC3, SNAI1, CA8, HSP90AA1, ADM, DIPK1A, FBXL13, SIPA1L1, ERCC8, PDGFD, NFIA, RGS5, CXCL8, PDE7B, TENT5A, VEPH1, ZNF804A, FABP5, ZHX3, QPCTL, CDC14A, RPL26, RPL34, ZNF609, RCAN3, RPL6, TOP2A, INHBA, ACTB, JCHAIN, SLAMF1, KIF18B, PAPSS2, SLC2A5, RFX7, EAF2, ENPP4, VWA8, RPS15, HNRNPA1, MYBL1, SNX25, FCRL1, CD4, GJB6, RORA, DSCC1, DYM, SERPINB1, TNFAIP6, SDC2, ATXN10, YES1, BPI, NR4A2, CTDSPL, ZDHHC19, TMEM144, LRRCC1, CD81, XRCC4, ACSS3, SAMHD1, SSR4, NKTR, H1-10, RPL5, KTN1, SCFD2, RGS13, PDGFC, CYP1B1, RAB28, FARS2, CLEC11A, BCAS3, HIBCH, CIT, GADD45B, HSPH1, NPC1, GLA, MGMT, UQCRH, IKZF4, GMNN, ANKRD26, RCC2, HIBADH, SRP72, ARID5B, RPS13, USP47, CD8A, STMN1, EPSTI1, AKAP9, STAT1, RPLP1, DNAJC18, GPATCH8, LYZ, ARB2A, MAP4K5, ARHGAP15, PROK2, SCAPER, APMAP, NAV1, TSHZ3, BEX1, XBP1, NHSL1, TMPO, TMCC1, UCK2, WDR76, ZCCHC7, CDKN1C, TUBB, GATA2, RETN, RGS1, GSTCD, HLCS, ZNF155, SNX9, E2F7, FBXW8, GLCE, SKAP1, KMT2A, CDCA2, NKG7, PEBP1, FANCC, CEP162, DUSP6, NT5DC2, FBXO32, ZNF644, SCAI, THADA, P2RY14, KNL1, FBXO5, CDK1, BAMBI, CSTPP1, ZEB1, DPYD, HOPX, SGPP2, MT2A, SCGB2B2, EPHA4, ZNF275, RASGRP3, BICC1
Column: 41586_2025_9807_MOESM6_ESM.xlsx-hNeuMap_integrated_hub_markers-gene

Genes (559): EVX1, ONECUT3, FOXA3, POU2F1, MAX, MEF2A, CEBPG, MEF2B, KLF9, TBX15, GSC, GBX2, ARGFX, HES2, RORB, CEBPE, RXRG, ZKSCAN5, FOXA2, LHX6, FOS, POU2F2, TBX20, ZSCAN29, RUNX2, TBX6, NR4A1, CENPB, E2F1, VAX2, GLIS2, ATF7, IRF6, ZBTB7A, BCL6B, TBX1, EGR4, ZNF652, BHLHE22, CEBPB, MEIS3, PAX3, REST, ETV6, KLF11, JUND, HOXB9, OLIG2, SPIB, TEF, HOXB2, ZNF682, KLF17, POU3F3, LMX1B, ZSCAN4, PHOX2B, IRF3, EMX2, FOXH1, FOSL2, VDR, HSF1, NEUROD1, FOXK1, PITX3, DMRTA2, HIF1A, RFX2, MEIS1, EGR3, CEBPD, SOX4, POU4F2, KLF10, HIC2, PRDM1, ZNF449, SOX12, TFCP2, PAX9, GSX2, HSF4, MZF1, ETV4, TCF7L2, ZIC4, FOXA1, LBX1, HES5, ZKSCAN1, YY2, JUNB, PBX3, INSM1, RORC, ZBTB14, SREBF2, GCM1, ZNF148, SOX14, ETV3, POU3F4, OTX1, YY1, PROX1, ATF4, TBX2, HOXA2, HOXC10, OTX2, ATF3, NKX6-1, RELA, E2F4, HSF2, NRL, PBX2, RAX2, SP1, CEBPA, IRF4, NR5A1, SIX2, HOXA6, ONECUT2, CDX2, NR1I3, HINFP, HES1, NFIA, ALX3, ETV1, PAX1, ASCL1, EN1, GATA3, HOXD4, RUNX1, NFYA, SREBF1, KLF6, SHOX, BARHL1, ZNF136, TFE3, TCF3, GMEB2, MTF1, NR1D1, MAF, MAZ, SCRT2, TP53, FERD3L, NHLH2, HNF4A, PRRX1, IRF9, HOXD10, LMX1A, HOXA7, FOXD1, ESR1, USF2, CREB3L4, TFEB, MITF, ZBED1, PLAGL2, FOXG1, MYC, NR1H4, NFATC1, MEF2C, CREB1, ELF2, TGIF2, NFATC2, ELF3, GLI2, ZNF282, ZIC1, HOXD3, SOX15, CREM, GLIS1, NFIX, PAX7, DUXA, NFATC3, BHLHE41, FOXK2, NFIC, FOXC1, RFX3, OSR1, VAX1, CUX2, TFDP1, TBXT, ERF, KLF5, HOXD12, OSR2, NEUROG1, OLIG1, ZIC3, POU2F3, FOXP2, MYCN, RXRB, FOXL1, IKZF1, TFAP4, ZNF143, NOTO, FOXO6, RFX5, GATA2, VSX1, TEAD2, SP3, KLF3, ZNF135, GRHL1, ZNF140, HES6, TP73, MYF5, TBX5, ELK3, SOX10, SPI1, RUNX3, MYOD1, NFYC, MXI1, CDX1, ZNF16, PAX6, NR2F2, GBX1, KLF15, TEAD1, RORA, VSX2, HOXA4, MYOG, NKX2-3, TCFL5, IRF2, ISL2, MEIS2, ETS1, KLF14, PPARD, MAFA, ZBTB18, FOXB1, MAFF, NEUROD2, TWIST1, ETV2, ELF4, ZBTB32, TLX2, POU5F1B, MSX1, LHX2, PKNOX2, FOXP1, ELK1, SNAI3, MLX, TGIF2LX, BARHL2, PAX4, SMAD5, HOXA1, NFE2L1, NFKB1, POU5F1, DMRTC2, JDP2, ELF5, THRB, NR3C2, OVOL1, HOXD8, ARNT2, GFI1, TGIF1, BSX, POU6F2, EGR1, ESRRB, NKX2-5, CUX1, TBX21, DLX6, HOXD11, HOXA13, TFAP2E, RHOXF1, SOX13, HOXC9, TFEC, ZBTB33, SNAI2, NR4A2, HAND2, GATA1, DPRX, EBF3, UNCX, FOXC2, EGR2, IRF7, TBX19, CDX4, SIX1, MNT, ZNF274, GLI3, HNF1B, DRGX, BATF3, MSC, MAFG, GLIS3, ZNF75D, HLTF, GATA5, ATF6, MIXL1, SRF, SPIC, ESRRA, BATF, SP4, BHLHE23, BACH2, POU3F2, FEV, NKX2-2, HOXD13, CREB3L1, ZNF317, BARX1, ESR2, NEUROG2, E2F6, FOXO3, ELK4, NHLH1, TBX3, ZBTB12, PHOX2A, TFAP2B, NFKB2, LEF1, ZNF384, POU1F1, TFAP2A, NFIL3, ZBTB7C, TGIF2LY, ONECUT1, DUX4, E2F8, GATA4, RFX7, POU6F1, RELB, HOXB8, EOMES, ZBTB6, FOXO4, TP63, E2F3, HOXB4, PPARG, MYBL1, ATF2, KLF2, SP9, VENTX, FOXP3, GABPA, NFAT5, ZNF528, FOSL1, ZNF382, MYB, GSX1, HES7, ERG, PRRX2, TEAD4, FOXN3, RFX1, SPDEF, CTCFL, PLAG1, GATA6, LHX1, SOX8, HOXC4, TBP, GRHL2, STAT3, LBX2, HOXB6, IRF5, TCF7L1, SMAD3, RBPJ, RREB1, PITX2, KLF16, ZNF263, HOXA10, BCL6, HOXA5, ISX, HOXC8, NKX6-2, ZBTB7B, TCF7, MYBL2, ETS2, GCM2, POU4F1, HOXC12, ZNF354C, TCF4, DMRT3, POU3F1, MSX2, PITX1, MYF6, LIN54, THAP1, NFYB, SOX9, RARA, TFAP2C, HEY2, IRF8, MNX1, PRDM4, SOHLH2, LHX5, ZNF740, HNF1A, FOXF2, HOXB7, ZNF684, NR3C1, ZIC5, MLXIPL, HOXA9, CREB3, SRY, HOXD9, SP8, PDX1, OLIG3, SNAI1, ATOH7, NFE2, PKNOX1, JUN, ZFP57, HESX1, RAX, MAFK, BARX2, HOXC13, ELF1, ZBTB26, ZNF24, NR1D2, HNF4G, OVOL2, MSGN1, KLF13, BACH1, DLX5, HOXB13, CTCF, ZFP42, POU4F3, RFX4, MEOX2, MSANTD3, SOX2, ZNF460, CLOCK, PAX5, TEAD3, TBR1, NR6A1, USF1, NR1I2, PROP1, MEF2D, EN2, FOXD2, DBP, TBX4, TBX18, EHF, ZNF341, FOXI1, HOXB5, NKX2-8, XBP1, LHX9, VEZF1, NR2C1, SOX18, HMBOX1, E2F7, FLI1, EVX2, ZNF410, SCRT1, NR2F1, FOXE1, MGA, HEY1, IRF1, ZEB1, E2F2, SOX21, KLF4, EBF1, MEOX1, HOXB3, GSC2, NR2C2, STAT1, ETV5, NFIB, REL, THAP11, FIGLA, SP2, BHLHE40, NFATC4, ESX1, NKX6-3, EMX1, PBX1, NRF1, HLF, HOXC11
Column: 41586_2025_9807_MOESM7_ESM.xlsx-PreNeu_hub-motif_name; 41586_2025_9807_MOESM7_ESM.xlsx-Immature_hub-motif_name; 41586_2025_9807_MOESM7_ESM.xlsx-Immuno-silent_hub-motif_name; 41586_2025_9807_MOESM7_ESM.xlsx-IFN_hub-motif_name; 41586_2025_9807_MOESM7_ESM.xlsx-IS_I_hub-motif_name; and 3 more

Genes (101): RBL2, FOXO4, ESR1, RBPJ, RB1, HNF1B, CUX1, BRCA1, ATF2, SMAD1, ELK1, SMAD2, IRF4, SPI1, TAL1, E2F1, KCNIP3, HIF1A, PARP1, RFXAP, ATF4, SRF, ID1, FOXM1, HDAC1, TFAP2A, NRF1, ETV4, NKX2-5, BCL6, SMAD4, NFE2L2, SP1, NR1H3, MTF1, RFXANK, KLF5, SOX4, CEBPA, SNAI1, CREB1, MTA1, NFIC, TP53, SP3, RELA, FOXO1, HDAC2, DACH1, NFKB1, STAT1, EGR1, NR3C1, JUN, SMARCA4, RFX5, EP300, TFAP2C, BCL3, HOXA9, NCOA3, TBP, SMAD7, SMAD3, PPARG, FOXO3, GATA4, AATF, GTF2I, IRF1, ERG, CREBBP, NFYA, POU5F1, MAF, SREBF2, NFATC2, TCF4, USF2, REL, USF1, ETS1, MYB, NCOA1, HDAC3, FOSL1, MYC, SPDEF, YY1, BMI1, POU4F1, DMTF1, CEBPB, PER1, KLF4, HES1, IKBKB, ETS2, IRF8, STAT3, FOS
Column: 41586_2025_9807_MOESM9_ESM.xlsx-transcription_factor_analysis-Term

Genes (13): PTPRC, CD14, SLAMF1, TLR4, CSF1R, VCAM1, CX3CR1, CD74, CCR5, ICAM1, CD101, CD44, CD274
Column: 41586_2025_9807_MOESM20_ESM.xlsx-ED_8A-Treatment

Paper: PMC12823425
